Paper: PMC5369984
Gene lists read by software from the paper's tables and supplementary files (Rummagene). Names were converted to human gene symbols, whatever the organism studied; row order is not kept.

Column: oncotarget-08-16553.nxml--Gene_Symbol
Caption: human housekeeping gene GAPDH. The primer pairs of chosen genes were listed in Table **5**  The primer sequences of genes used for real-time PCRBMP6BMP4SOX9GATA1FGF2GATA4WT1LIFGDNFGAPDH
Genes (9): BMP4, BMP6, FGF2, GATA1, GATA4, GDNF, LIF, SOX9, WT1

Column: oncotarget-08-16553.nxml--Genes
Caption: human housekeeping gene GAPDH. The primer pairs of chosen genes were listed in Table **5**  The primer sequences of genes used for real-time PCRBMP6BMP4SOX9GATA1FGF2GATA4WT1LIFGDNFGAPDH
Genes (10): BMP4, BMP6, FGF2, GAPDH, GATA1, GATA4, GDNF, LIF, SOX9, WT1
